Paper: PMC10300303
Gene lists read by software from the paper's tables and supplementary files (Rummagene). Names were converted to human gene symbols, whatever the organism studied; row order is not kept.

Column: BLOODA_ADV-2022-008762-mmc1.pdf-5-Genes
Caption: Supplemental Methods, Tables, Figures, and References
Genes (35): BDNF, CDKN2A, CSF1R, CYP1B1, DDIT4, EFNA2, FGFR1, FGFR3, FZD3, GNG11, GNG12, GNG2, GNG4, GNG7, HGF, HMOX1, HTR7, IGF2BP1, IRS1, NOTCH3, PAK6, PDGFA, PLAU, PTGS2, RASGRP4, RRAS2, ST14, TGFA, THBS1, TIMP3, TNN, TPM1, VEGFA, VEGFC, ZEB1

Column: BLOODA_ADV-2022-008762-mmc1.pdf-6-PDGFC
Caption: Supplemental Methods, Tables, Figures, and References
Genes (26): BDNF, CD14, CSF1R, DDIT3, EFNA2, FGFR1, FGFR3, FOS, GNG12, HGF, HSPA2, IL1B, IL1R1, JUN, MAP2K6, MAP4K1, MAPK11, MEF2C, NFATC1, PDGFA, PDGFC, RASGRP4, RRAS2, TGFA, VEGFA, VEGFC

Column: BLOODA_ADV-2022-008762-mmc1.pdf-33-VEGFA
Caption: Supplemental Methods, Tables, Figures, and References
Genes (34): BAIAP3, BIRC3, CADM1, CCNA1, CD14, CD226, CD36, CD37, CD86, CDKN2C, CLDN23, CR1, CSF1R, DDIT3, FCER2, HLA-A, HLA-B, ICAM2, IGFBP3, IL1B, IL1R1, ITGA6, ITGB7, JAM2, MEF2C, MEIS1, MITF, PBX1, PDGFA, PLAU, PTK2, SDC2, WT1, ZEB1

Column: BLOODA_ADV-2022-008762-mmc1.pdf-73-HLA-C
Caption: Supplemental Methods, Tables, Figures, and References
Genes (26): BDNF, COL6A2, CSF1R, EFNA2, F2R, FGFR1, FGFR3, FN1, GNG11, GNG12, GNG2, HGF, HLA-F, IL2RG, IRS1, ITGA6, ITGB5, ITGB7, JAK3, LAMA5, PDGFA, PRL, PTK2, TGFA, THBS1, VEGFC

Column: BLOODA_ADV-2022-008762-mmc1.pdf-100-OSMR
Caption: Supplemental Methods, Tables, Figures, and References
Genes (24): BMPR1B, CCL23, COL4A1, COL9A2, CSF1R, CX3CR1, DDIT4, GDF15, GNG4, GNG7, IL16, IL18R1, IL18RAP, IL1B, IL1R1, IL2RG, LIFR, LPAR1, OSMR, PDGFC, PRL, TNFSF12, TNN, VEGFA

Column: BLOODA_ADV-2022-008762-mmc1.pdf-127-IL15RA
Caption: Supplemental Methods, Tables, Figures, and References
Genes (36): ADCY1, BMP8B, CCR2, CSF1R, CTNNA2, DLL1, EDA2R, EPAS1, F2R, FGFR1, FGFR3, FN1, FZD3, FZD6, GNG11, GNG12, GNG2, GSTM3, HMOX1, IL18, IL2RG, IL32, INHBE, ITGA6, JAK3, LAMA5, NOTCH3, PDGFA, PLCB4, PTK2, RASGRP4, RB1, SMO, TCF7, TGFA, VEGFC

Column: BLOODA_ADV-2022-008762-mmc1.pdf-164-MITF
Caption: Supplemental Methods, Tables, Figures, and References
Genes (36): AGT, AR, BIRC3, CCNA1, CDKN2A, COL4A1, FOS, GNG4, GNG7, GSTM2, GSTT1, HFE, HGF, HLA-A, HLA-B, HLA-C, HLA-F, HOXA3, HOXA6, HOXB2, HOXB3, HOXB4, HOXB5, HOXB6, HOXB7, HOXB8, HOXB9, IL15RA, JUN, LPAR1, PMAIP1, PTCH1, PTGS2, VEGFA, WNT10A, WNT10B

Column: BLOODA_ADV-2022-008762-mmc1.pdf-206-Genes
Caption: Supplemental Methods, Tables, Figures, and References
Genes (8): ADCY1, CTNNA2, GSTM3, ITGA6, NOTCH3, SMO, TCF7, TRAF5

Column: BLOODA_ADV-2022-008762-mmc1.pdf-215-VEGFC
Caption: Supplemental Methods, Tables, Figures, and References
Genes (31): BIRC3, BIRC7, BMPR1B, CCL3, CCNA1, CCR2, CDKN2A, CSF1, CX3CR1, CXCL10, CXCL2, CXCL8, F2R, FOS, FZD3, FZD6, GNG12, HGF, IL16, IL32, INHBA, JUN, JUP, LAMB2, MMP9, OSM, PTGER2, PTGER4, TNFRSF11A, WNT3, WNT7B

Column: BLOODA_ADV-2022-008762-mmc1.pdf-248-TRAF5
Caption: Supplemental Methods, Tables, Figures, and References
Genes (12): CXCL10, CXCL2, CXCL8, FOS, FOSB, HLA-E, HLA-F, JUN, MMP9, S100A8, S100A9, TNFAIP3

Column: BLOODA_ADV-2022-008762-mmc1.pdf-261-Genes
Caption: Supplemental Methods, Tables, Figures, and References
Genes (6): CADM1, CD226, CLDN23, ITGA6, ITGB7, NTNG2

Column: BLOODA_ADV-2022-008762-mmc1.pdf-268-JAM2
Caption: Supplemental Methods, Tables, Figures, and References
Genes (33): BAIAP3, CCNA1, CD14, CDKN2C, CEBPE, CLDN7, CSF1R, EFNA2, ETV4, GNG12, IGFBP3, ITGAL, ITGB7, JUP, MAP2K6, MAP4K1, MEF2C, MEIS1, MITF, MMP9, NEGR1, NFATC1, OCLN, PBX1, PDGFA, PTK2, RASGRP4, RUNX2, SPINT1, TGFA, VEGFC, WT1, ZEB1

Column: BLOODA_ADV-2022-008762-mmc1.pdf-303-FGFR1
Caption: Supplemental Methods, Tables, Figures, and References
Genes (26): BDNF, CACNA2D3, CSF1R, DUSP1, DUSP2, EFNA2, F2R, FGFR3, FOS, HGF, HSPA1A, HSPA2, IL1B, IL1R1, ITGB5, JAK3, JUN, MAP3K12, MAPK11, MEF2C, PDGFA, PDGFD, PRL, PTK2, TGFB3, TNF

Column: BLOODA_ADV-2022-008762-mmc1.pdf-330-THBS1
Caption: Supplemental Methods, Tables, Figures, and References
Genes (26): BDNF, BMPR1B, COL6A1, COL6A2, COL9A2, CSF1R, DDIT4, FGFR1, FGFR3, FN1, GHR, GNG11, GNG12, GNG4, HGF, IL7R, IRS1, ITGA6, ITGB7, LAMA5, LPAR1, PDGFA, PDGFD, TGFA, TNN, VEGFC

Column: BLOODA_ADV-2022-008762-mmc1.pdf-357-PRL
Caption: Supplemental Methods, Tables, Figures, and References
Genes (29): ADCY1, BMP8B, CCL2, CCL23, CCR2, CSF1R, CTNNA2, CX3CR1, F2R, FZD6, GDF15, GHR, GSTT1, IL16, IL18, IL1B, IL1R1, IL7R, JAK3, LIF, LIFR, PTK2, RASGRP4, SMO, TGFB3, TNF, TNFRSF10C, TNFRSF11A, TSLP

Column: BLOODA_ADV-2022-008762-mmc1.pdf-387-NOTCH3
Caption: Supplemental Methods, Tables, Figures, and References
Genes (39): ADCY3, ADCY6, CSF1R, DLL1, EPAS1, F2RL3, FGFR1, FGFR3, FN1, FZD1, FZD3, FZD4, GNG11, GNG12, GSTM2, GSTM3, HGF, HMOX1, IL7R, ITGA6, JUN, JUP, KIF7, LAMA5, LPAR1, LRP5, MITF, MMP9, PDGFA, PLCB4, PTCH1, PTGER2, PTGS2, RB1, TCF7, TGFA, TGFB3, TRAF5, VEGFC

Column: BLOODA_ADV-2022-008762-mmc1.pdf-427-AGT
Caption: Supplemental Methods, Tables, Figures, and References
Genes (16): CCNA1, CDKN2A, FOS, GNG4, HOXA3, HOXA5, HOXA6, HOXB2, HOXB3, HOXB4, HOXB5, HOXB6, HOXB7, HOXB8, HOXB9, MEIS1
